Source: Rummagene, which extracts columns of genes from supplementary tables. Genes are given as human symbols even where the study used another organism, and not in the table's order.

Genes (28): ABCA7 ADAM10 AKAP9 APOE APP BIN1 CASS4 CD2AP CD33 CELF1 CLU CR1 DSG2 EPHA1 FERMT2 INPP5D MEF2C MS4A6A NME8 PLD3 PSEN1 PSEN2 PTK2B SLC24A4 SORL1 TREM2 UNC5C ZCWPW1
Column: SCI2016-7828049.nxml--Gene
Caption: have been identified and linked with either early-onset AD (EOAD) or late-onset AD (LOAD) (**Table 1**)  Causative and risk variants of ADAPPPSEN1PSEN2Frequent variantsAPOECR1BIN1CD2APEPHA1CLUMS4A6APLCALMCD33HLA-DRB5–HLA-DRB1PTK2BSLC24A4and RIN3DSG2INPP5DMEF2CNME8ZCWPW1and NYAP1CELF1FERMT2CASS4SORL1ABCA7Rare variantsADAM10TREM2UNC5CPLD3AKAP9rs149979685

Paper: PMC4895035
